Paper: PMC8706605
Source: Rummagene, which extracts columns of genes from supplementary tables. Genes are given as human symbols even where the study used another organism, and not in the table's order.

Column: pharmaceutics-13-02021.nxml--Composition_No
Caption: in distilled water (DW). They were diluted to the final polymer concentrations shown in **Table 2**  Compositions of propolis-poloxamer formulationsF1F2F3F4F5F6F2 + Carbopol
Genes (5): C2, C3, C4A, C5, C6
